Gene lists read by software from the paper's tables and supplementary files (Rummagene). Names were converted to human gene symbols, whatever the organism studied; row order is not kept.

Genes (18): EEF1A2 MRPL14 PARP12 NUP153 IGF2BP2 NUDT16 TDRKH TDRD5 USB1 MEX3A NOLC1 AZGP1 SMAD1 TDRD6 PPARGC1A CANX KHDRBS2 RPS27L
Column: fonc-11-625007.nxml--Gene
Caption: these, 12 were proto-oncogenic RBPs and six had been recognized as tumor-suppressor RBPs ( **Table 1**)  The prognostic effect of prognosis-related RBPsPARP12NUP153TDRD5AZGP1TDRKHCANXRPS27LSMAD1IGF2BP2TDRD6NUDT16KHDRBS2PPARGC1AEEF1A2MRPL14MEX3AUSB1NOLC1

Paper: PMC8010172
